Paper: PMC10518728
Gene lists read by software from the paper's tables and supplementary files (Rummagene). Names were converted to human gene symbols, whatever the organism studied; row order is not kept.

Column: mmc3.xlsx-Up-Up-regulated_mRNAs_in_OA_tissues_compared_with_normal_cartilage_tissues
Caption: maternal gene of HS3ST3B1-IT1, was also screened as a downregulated gene in osteoarthritic cartilage (**Table S2**)  Table S2. Differentially expressed mRNAs between normal and OA cartilage tissues, related to Figure 1
Genes (564): A1CF ABCC6 ABI3BP ACKR3 ACOT12 ACTN2 ADAM12 ADAMTS14 ADAMTS2 ADAMTS5 ADAMTSL2 ADCY7 ADGRA3 ADGRG2 ADPRH AFF2 AGPAT5 AGT AHCYL2 AJAP1 AK7 AKR1B1 AMPD1 AMTN ANGPT2 ANGPTL2 ANGPTL4 ANGPTL5 ANK2 ANK3 ANKH ANKRD12 ANKRD28 ANOS1 ANPEP ANTXR1 AP1S3 AQP1 ARHGAP24 ARHGAP28 ARRDC4 ARSL ASB11 ASB5 ASPN ASPRV1 ASTN2 ATRN ATXN3 AVIL BAALC BANF2 BASP1 BDKRB1 BGN BID BKGD BMP1 BPI C17orf58 C1QTNF8 C1QTNF9 C1QTNF9B C5orf47 C5orf52 CA12 CADM1 CAPN8 CAVIN4 CBLB CCDC181 CCDC3 CCDC80 CCL26 CCN6 CCPG1 CD1B CD200 CD33 CD58 CD8B CDH13 CDH23 CDH3 CDHR5 CDK6 CDO1 CDYL2 CELF2 CEMIP CES1 CETN1 CFI CFLAR CGREF1 CHAD CHADL CHRFAM7A CHST7 CILP CILP2 CLDN20 CLEC3A CLEC3B CLIC6 CNBD2 CNMD CNR1 CNR2 COL11A1 COL11A2 COL12A1 COL13A1 COL14A1 COL15A1 COL16A1 COL18A1 COL1A1 COL1A2 COL27A1 COL2A1 COL3A1 COL4A6 COL5A1 COL5A2 COL6A1 COL8A1 COL9A2 COL9A3 COPZ2 CPAMD8 CPED1 CPQ CPXM1 CPXM2 CPZ CRIP1 CRLF1 CRTAC1 CRTAM CRYM CSMD2 CSNK1G3 CTSF CXADR CYSLTR1 DACT2 DCBLD2 DCHS2 DDR2 DEFA3 DENND2B DEPDC1B DGKI DNAH17 DNAI3 DNAJC12 DNER DPT DPYS DSC2 DTX1 DUSP26 ECM1 ECM2 ECRG4 EDN1 EDN2 EFEMP1 EFEMP2 EFNB2 ELMO1 EMP1 ENO4 ENOX1 ENPP1 EPHB2 ESM1 EVI2B F11R FAM20A FANK1 FAP FBLN7 FCAMR FHL2 FKBP10 FKBP9 FMOD FNDC1 FNDC5 FNDC7 FOXL2 FOXQ1 FRAT1 GAA GAL GALNT14 GALNT16 GALNT3 GALNT8 GARIN2 GAS1 GCNA GDF9 GDNF GFI1 GFRA2 GGH GHSR GJB2 GLDN GLS GLT8D2 GNG11 GPR6 GRAP GRIN2A GRIN2D GRK1 GUCA2A GUCY2F GUSB HAPLN1 HDAC2 HHIP HHIPL1 HID1 HINT3 HOMER2 HSD17B12 HSPA13 HSPB6 HSPG2 HTRA1 HTRA3 HTRA4 ICA1 ICOS IDO1 IGF1 IGFBP4 IGFBP7 IL11 IL17RD IL19 IL1R2 IL20 IL2RA IL31RA IL4R IL6ST INHBB INPP4B INTS2 IP6K2 IRF4 ITGA1 ITGA9 ITGAX ITIH5 ITIH6 ITM2A ITM2B ITM2C IYD JAG2 KCNE1 KCNE2 KCNJ15 KCNJ6 KCNMB4 KCNS3 KIAA1217 KIF25 KIRREL3 KLF12 KREMEN1 LAMB2 LAMC2 LAMC3 LCP1 LCT LEKR1 LHFPL6 LOXL2 LOXL3 LPAR6 LRGUK LRP12 LRRC18 LRRC49 LRRC55 LRRC8C LUM LVRN LY6D MAGT1 MAN1A1 MAP1A MAP1B MAP3K19 MAP7D2 MARCKS MATN2 MBP MCOLN2 MCPH1 MDGA1 MEOX2 MFSD2A MIA MID1 MILR1 MKI67 MLC1 MMD MMP13 MMP2 MMP23B MRAP2 MRC2 MRPL44 MTFR2 MTMR2 MTMR7 MTSS1 MTUS2 MUC5AC MXRA5 MXRA8 MYADM MYB MYH11 MYO1B MYRF NANOGNB NAP1L3 NCEH1 NCF1 NCK2 NCOA7 NEFM NEK10 NFATC2 NGF NID1 NINJ2 NMI NOTCH3 NPR3 NPS NRIP1 NRIP3 NRP2 NTF3 NTN3 NUCB2 NXPE2 OGN OLFM2 OMD OR2AK2 OS9 OSBPL3 OTUD7A P3H2 P3H3 PAM PANX1 PAPPA PARP6 PCBP2 PCBP3 PCOLCE PCOLCE2 PCSK4 PCSK6 PDE10A PDGFD PDGFRB PDGFRL PDIA6 PDLIM1 PDLIM3 PECAM1 PHACTR2 PHTF2 PIGA PIGK PITPNM3 PLAT PLAU PLBD1 PLD3 PLOD1 PLTP PLXDC1 PLXNA4 PMAIP1 PODXL2 POPDC2 POSTN PPM1B PRCP PRDM1 PRDM14 PRELP PREX2 PRRG3 PTCHD1 PTGES PTGFR PTGS1 PTN PTPRK PXDN QKI RAB15 RABEPK RAD9B RALGPS1 RARB RASGEF1B RASGRP3 RASSF2 RBM44 RBM47 RDH10 RETREG1 RGL1 RGS6 RHPN2 RIN2 RIPK3 ROPN1L RTKN2 RUBCNL S100A10 S100A3 S100A4 S1PR3 SACS SANBR SBK3 SCN2B SCRG1 SCUBE2 SDCBP SELE SEMA3C SEMA3D SEPTIN8 SERPINA5 SERPINA6 SERPINA9 SERPINI2 SGCD SGIP1 SH3BGRL SH3KBP1 SHC2 SIPA1L2 SIRT5 SLC16A10 SLC16A7 SLC1A2 SLC28A2 SLC35F2 SLC45A1 SLC8A1 SLCO5A1 SMCO2 SMIM14 SMIM17 SMKR1 SMOC1 SMOC2 SMOX SNCAIP SNORC SNTB1 SNX7 SORBS2 SORCS3 SOX11 SPARC SPINDOC SPINT2 SPON1 SPTLC3 SQOR SRPX2 SSC5D SSPN SST SSUH2 ST3GAL4 ST6GAL2 ST6GALNAC5 STON1-GTF2A1L STX2 SUCLA2 SULF1 SUSD1 TACSTD2 TCFL5 TCHH TCTN1 TEKT2 TENM2 TESC TF TFPI2 TGFBI THBS3 THBS4 THY1 TLR10 TMCO2 TMEM119 TMEM150A TMEM196 TMEM217 TMEM45A TMEM47 TMEM65 TMSB4X TNC TNFRSF21 TNFRSF9 TNFSF10 TNFSF18 TNFSF9 TNNT3 TNXB TP63 TRAF3IP3 TREM1 TRIM36 TSPAN2 TSPO2 TTC9 TTN TUBB3 TWSG1 UBR3 UBR4 USF3 UTS2 VANGL1 VCAN VPS13A VSIG1 WDR33 WFIKKN2 WIF1 XKR5 ZBTB21 ZEB2 ZNF264 ZNF365 ZNF92 ZPBP

Column: mmc3.xlsx-Down-Down-regulated_mRNAs_in_OA_tissues_compared_with_normal_cartilage_tissues
Genes (324): AADAT AARS2 ABCF2 ABHD14B ACTL10 ADAMTS9 ADGRL2 ADHFE1 ADISSP AGFG2 AHNAK2 AHSG AKAP7 ALG1 ALKBH8 ALOX12 ALS2 AMER1 AMER3 ANKS6 ANKZF1 ANXA6 APOD ARHGEF19 ARHGEF39 ATAT1 ATG10 ATG9B AZIN2 BCL9L BLID BTK C1QL3 C1orf115 C1orf74 C2CD3 C4BPA C6orf163 CAD CAMSAP3 CATSPER2 CCDC107 CCDC15 CD160 CD22 CDC42EP1 CDCA4 CDHR1 CDK4 CDK5RAP2 CEP120 CEP78 CHAC1 CKMT2 COA7 COPG2 CP CSTF2T CX3CL1 CYP2S1 DCHS2 DDX11 DDX17 DDX42 DIO3 DIRAS3 DLGAP2 DMKN DPH6 DSG1 ECI2 EEF2KMT ELAC1 ELOVL6 ENAH EPB41L1 EPHA2 EPHB4 ESYT1 ETNK2 EXOSC5 FABP5 FAHD1 FAM169A FAM220A FAM47A FAM86B1 FAM86B2 FANCB FANCD2 FANCF FBXO16 FCF1 FMO5 FOXM1 FOXP2 FRG2C FRMPD2 FXYD5 FZD3 GALE GCGR GCNT1 GIT1 GLYR1 GNGT2 GPAT2 GPATCH4 GPX6 GRINA GRK5 GSTA3 GTF2H2C_2 GYG2 HAUS6 HEMK1 HERC2 HHAT HNF4G HOMEZ HOXA10 HOXA7 HOXA9 HOXC8 HPS3 HS3ST3B1 HSD17B14 HSPB7 HSPBAP1 IFT56 INTS4 IRAK1 IRF2BPL ITFG2 KCNH1 KLHL12 KLHL22 KLHL31 KRT23 L3MBTL3 LAMA4 LCK LDOC1 LETM2 LILRB4 LIPT1 LIPT2 LRP1B LXN LYL1 LYSMD2 MAB21L1 MACROD2 MAGI1 MALSU1 MARCHF1 MARCKSL1 MAT2A MBOAT7 MCTP2 MED20 MED7 MEIOC MEIS1 MEIS2 METTL16 MICA MICAL2 MIMS2 MORN4 MOV10 MRPL1 MRPL43 MSH2 MT1X MTAP NAPSA NARS2 NCMAP NLE1 NOL6 NRF1 NRN1L NXN OR1D5 OR2A42 OR2M7 OSGEP PAQR7 PCDH10 PCDH17 PCDHGC4 PCK2 PDCD2L PDP2 PDZRN4 PECR PEX3 PFAS PGGHG PHETA2 PIK3R3 PLIN2 PLIN5 POFUT1 POLA2 POLR3K PPAT PPIP5K1 PPP1R3B PRELID2 PRIM2 PRLR PRR16 PRR4 PSMC3IP PSMG4 PTCD2 PTER PTGES2 RAB37 RABL2A RAD17 RAPGEF3 RBBP5 RBM19 RELCH RFC3 RFT1 RHBDF2 RHOB RIOX2 RNF167 RNF212B RPIA RPP25L RPP30 RPUSD3 RRP1B RUMY1 S100A9 SAA1 SAA2 SAXO6 SCAI SCD SECISBP2 SEMA4A SERPINE1 SESTD1 SH3RF2 SHLD1 SIM2 SIRT3 SIT1 SKIDA1 SLC25A35 SLC3A1 SLC5A6 SLC7A8 SLC9A1 SLF1 SLFN13 SLPI SNRNP35 SOCS7 SOX15 SP140L SPATA31C2 SPTBN4 SSBP3 STK39 STN1 STOML2 STRADB SULT1C2 SUPT3H SURF6 SYT12 SZT2 TAB1 TAF9 TAP2 TARS1 TARS3 TAS2R3 TCF20 TDRKH THAP6 THUMPD2 TIMCC TLCD3A TMEM121 TMEM138 TMEM177 TMEM201 TNIK TP53 TRIM5 TRNT1 TRPV1 TSLP TTC12 TUB TUBG1 TXNL1 UBE2Q1 USP31 USP37 VWA5A WDR31 WEE1 ZDHHC11 ZNF135 ZNF18 ZNF215 ZNF251 ZNF334 ZNF443 ZNF485 ZNF544 ZNF660 ZNF703 ZNF717
